Paper: PMC6688537
Source: Rummagene, which extracts columns of genes from supplementary tables. Genes are given as human symbols even where the study used another organism, and not in the table's order.

Column: fonc-09-00720.nxml--Antigen
Caption: multiple predicted MHC-I and MHC-II restricted T cell epitopes, and no Tregitopes nor autoepitopes (**Table 1**)  p-Tvax epitopesKIF20AKIF2CMMP9MNDAOLFML2BTROAPULBP1
Genes (7): KIF20A KIF2C MMP9 MNDA OLFML2B TROAP ULBP1
